Paper: PMC3062957
Gene lists read by software from the paper's tables and supplementary files (Rummagene). Names were converted to human gene symbols, whatever the organism studied; row order is not kept.

Column: CDI2011-741051.nxml--Gene
Caption: (b)CD1ACD1BCD209CSF1RDCP1BDCSTAMPGBP3GIP2IL-18PFN1TLR6
Genes (10): DCSTAMP, CD1B, GBP3, CD209, CSF1R, IL18, TLR6, CD1A, DCP1B, PFN1
